Paper: PMC10901251
Gene lists read by software from the paper's tables and supplementary files (Rummagene). Names were converted to human gene symbols, whatever the organism studied; row order is not kept.

Column: iovs-65-2-34.nxml-Table-Gene
Genes (7): HMGB3 PGK1 GAPDH SRGN TRIB3 NSG1 NFKBIA
